Paper: PMC8204501 (part 2 of 2)
Source: Rummagene, which extracts columns of genes from supplementary tables. Genes are given as human symbols even where the study used another organism, and not in the table's order.

Column: 12876_2021_1843_MOESM2_ESM.xls-Table_S1-members_of_paralogous_family
Genes (786): AAR2, ABCE1, ABT1, ACIN1, ADAT2, ADAT3, AIMP1, AIMP2, AKAP1, AKAP17A, ALKBH1, ALKBH5, ALYREF, API5, APOBEC4, APTX, AQR, ARL6IP4, ASCC1, BARD1, BCDIN3D, BICC1, BMS1, BOP1, BRCA1, BRIX1, BUD13, BYSL, C11orf68, C1D, C1QBP, CACTIN, CASC3, CCDC59, CCDC86, CD2BP2, CDC5L, CEBPZ, CHERP, CHTOP, CLASRP, CLP1, CMSS1, CMTR1, CMTR2, CNOT1, CNOT10, CNOT11, CNOT2, CNOT3, CNOT4, CNOT9, CNP, CPSF1, CPSF2, CRNKL1, CSDE1, CSTF3, CTU1, CTU2, CWC15, CWC22, CWC25, DALRD3, DAP3, DARS1, DARS2, DBR1, DCAF13, DCP2, DCPS, DDX10, DDX18, DDX24, DDX27, DDX31, DDX41, DDX49, DDX51, DDX52, DDX54, DDX55, DDX56, DDX6, DEK, DENR, DGCR8, DHX34, DHX37, DICER1, DKC1, DNAAF2, DNAAF6, DNAJC21, DNMT1, DNTTIP2, DRG1, DRG2, DROSHA, DUS1L, DUS2, DUS3L, DUS4L, DXO, DZIP3, EARS2, EBNA1BP2, EDC3, EDC4, EED, EEF1AKMT2, EEF1E1, EEF1G, EEF2K, EIF1AD, EIF2A, EIF2B1, EIF2B2, EIF2B3, EIF2B4, EIF2B5, EIF2D, EIF2S1, EIF2S2, EIF3A, EIF3B, EIF3D, EIF3E, EIF3G, EIF3H, EIF3J, EIF3K, EIF3L, EIF3M, EIF4ENIF1, EIF5, EIF5B, EIF6, ELAC1, ELAC2, EMG1, ENDOU, ENDOV, EPRS1, ERAL1, ESF1, ESS2, ETF1, EXO1, EXOSC1, EXOSC10, EXOSC2, EXOSC3, EXOSC5, FARSA, FARSB, FASTKD1, FASTKD2, FASTKD5, FAU, FCF1, FIP1L1, FTO, FTSJ1, FTSJ3, FYTTD1, GAR1, GATB, GATC, GEMIN2, GEMIN4, GEMIN5, GEMIN6, GEMIN7, GEMIN8, GFM1, GFM2, GLE1, GNL2, GPATCH1, GPATCH4, GPKOW, GRWD1, GTF2F1, GTF3A, GTPBP3, GTPBP4, GUF1, HDLBP, HEATR1, HELZ, HENMT1, HINT3, HTATSF1, IARS1, IARS2, IGHMBP2, IMP3, IMP4, INTS1, INTS10, INTS12, INTS2, INTS3, INTS4, INTS5, INTS7, INTS8, INTS9, IPO11, IPO4, IPO9, ISY1, KARS1, KGD4, KIN, KPNB1, KRR1, L1TD1, LARP6, LARS1, LARS2, LAS1L, LENG9, LRPPRC, LRRC47, LSM1, LSM10, LSM11, LSM12, LSM2, LSM3, LSM4, LSM5, LSM7, LUZP4, MAEL, MAK16, MARF1, MARS2, MATR3, MCTS1, MECP2, MEPCE, METTL1, METTL14, METTL3, METTL5, MPHOSPH10, MPHOSPH6, MRM1, MRM2, MRM3, MRPL1, MRPL10, MRPL11, MRPL12, MRPL13, MRPL14, MRPL15, MRPL16, MRPL17, MRPL18, MRPL19, MRPL2, MRPL20, MRPL21, MRPL22, MRPL23, MRPL24, MRPL27, MRPL28, MRPL3, MRPL32, MRPL33, MRPL34, MRPL35, MRPL36, MRPL37, MRPL39, MRPL4, MRPL40, MRPL41, MRPL42, MRPL43, MRPL44, MRPL45, MRPL46, MRPL47, MRPL48, MRPL49, MRPL50, MRPL51, MRPL52, MRPL53, MRPL54, MRPL55, MRPL57, MRPL58, MRPL9, MRPS10, MRPS11, MRPS12, MRPS14, MRPS15, MRPS16, MRPS17, MRPS18A, MRPS18B, MRPS18C, MRPS2, MRPS21, MRPS22, MRPS23, MRPS24, MRPS25, MRPS26, MRPS27, MRPS28, MRPS30, MRPS31, MRPS33, MRPS34, MRPS35, MRPS5, MRPS6, MRPS7, MRPS9, MRRF, MRTO4, MSL3, MTERF4, MTFMT, MTG1, MTHFSD, MTIF2, MTIF3, MTO1, MTREX, MTRFR, MVP, NAA38, NAF1, NARS1, NARS2, NAT10, NCBP1, NCBP3, NELFE, NGDN, NHP2, NIFK, NIP7, NKRF, NMD3, NOA1, NOB1, NOC2L, NOC3L, NOC4L, NOL10, NOL11, NOL12, NOL3, NOL6, NOL7, NOL8, NOL9, NOLC1, NOM1, NOP10, NOP14, NOP16, NOP53, NOP56, NOP58, NOP9, NSA2, NSRP1, NSUN2, NUCLEOLIN, NUDT21, NUFIP1, NUFIP2, NUP153, NUP42, NUTF2, PAIP1, PAN2, PAN3, PARK7, PARS2, PCF11, PDCD11, PDCD4, PDCD7, PELO, PES1, PHAX, PHF5A, PHRF1, PIH1D1, PIH1D2, PIN4, PINX1, PLD6, PLRG1, PNN, PNO1, PNPT1, POLDIP3, POLR1E, POLR1G, POLR2D, POLR2E, POLR2F, POLR2G, POLR2H, POLR2I, POLR2K, POLR2L, POLRMT, POP1, POP4, POP5, POP7, PPAN, PPP1R8, PQBP1, PRIM1, PRKDC, PRORP, PRPF18, PRPF3, PRPF31, PRPF38A, PRPF38B, PRPF39, PRPF6, PRPF8, PSMA6, PSTK, PTCD1, PTCD2, PTCD3, PTRH1, PTRH2, PTRHD1, PUF60, PUM3, PUS1, PUS10, PUS3, PUSL1, PWP2, PYM1, QRSL1, RAMAC, RAN, RBBP6, RBM17, RBM18, RBM19, RBM20, RBM22, RBM25, RBM28, RBM33, RBM34, RBM41, RBM42, RBM43, RBM44, RBM45, RBM48, RBM8A, RBMX2, RDM1, REPIN1, REXO1, REXO2, RIDA, RIOK2, RNASE10, RNASE13, RNASE9, RNASEH1, RNASEH2A, RNASEH2B, RNASEH2C, RNASEK, RNASEL, RNASET2, RNH1, RNMT, RNPC3, RNPS1, RO60, RP9, RPF1, RPF2, RPL10A, RPL11, RPL12, RPL13, RPL13A, RPL14, RPL15, RPL17, RPL18, RPL18A, RPL19, RPL21, RPL23, RPL23A, RPL24, RPL27, RPL27A, RPL28, RPL29, RPL30, RPL31, RPL32, RPL34, RPL35, RPL35A, RPL36, RPL37, RPL37A, RPL38, RPL4, RPL41, RPL5, RPL6, RPL7A, RPL8, RPL9, RPLP0, RPLP1, RPLP2, RPP14, RPP21, RPP30, RPP38, RPP40, RPS10, RPS11, RPS12, RPS13, RPS14, RPS15, RPS15A, RPS16, RPS18, RPS19, RPS19BP1, RPS2, RPS20, RPS21, RPS23, RPS24, RPS25, RPS26, RPS27A, RPS28, RPS29, RPS3, RPS3A, RPS5, RPS6, RPS7, RPS8, RPS9, RPUSD1, RPUSD2, RRP12, RRP15, RRP36, RRP7A, RRP8, RRP9, RRS1, RSL1D1, RSL24D1, RSRC1, RTCB, RTF1, RUVBL1, RUVBL2, SAMHD1, SAP18, SARNP, SART1, SART3, SBDS, SCAF1, SCAF11, SEPSECS, SETD7, SETX, SF3A1, SF3A2, SF3A3, SF3B1, SF3B2, SF3B4, SF3B5, SF3B6, SFSWAP, SHQ1, SKIC2, SLBP, SLC4A1AP, SLIRP, SLU7, SMG1, SMG5, SMG6, SMG7, SMG8, SMG9, SMNDC1, SND1, SNIP1, SNRNP25, SNRNP27, SNRNP48, SNRPA1, SNRPC, SNRPD1, SNRPD2, SNRPD3, SNRPE, SNRPG, SNU13, SNUPN, SNW1, SON, SPOUT1, SRA1, SRBD1, SRFBP1, SRP14, SRP19, SRP54, SRP68, SRP72, SRP9, SRPRA, SRRM1, SRRM4, SRRT, SSU72, STN1, SUB1, SUPT4H1, SUPT5H, SUPT6H, SUPV3L1, SURF6, SUZ12, SWT1, SYF2, SYMPK, TARBP1, TBL3, TCOF1, TDRD10, TDRD12, TDRD3, TDRD5, TDRD7, TDRKH, TEFM, TEP1, TERT, TFAM, TFB2M, TFIP11, TGS1, THG1L, THOC1, THOC2, THOC3, THOC5, THOC6, THOC7, THUMPD1, TOE1, TPR, TRDMT1, TRIT1, TRMT1, TRMT11, TRMT112, TRMT13, TRMT1L, TRMT44, TRMT5, TRMT6, TRMT61A, TRMT61B, TRMU, TRNT1, TRPT1, TSEN15, TSEN2, TSEN34, TSEN54, TSFM, TSN, TSNAX, TSR1, TSR2, TSR3, TTF2, TYW2, TYW3, U2SURP, UBTF, UPF2, URB1, URB2, URM1, USB1, USP10, USP39, UTP11, UTP15, UTP18, UTP20, UTP23, UTP3, UTP6, VARS2, WARS1, WARS2, WBP4, WDR3, WDR36, WDR4, WDR43, WDR46, WRAP53, XAB2, XPO1, XPO4, XPO5, XPO6, XPOT, XRCC6, XRN1, XRN2, YARS1, YARS2, YRDC, YTHDC1, ZC3H10, ZC3H11A, ZC3H13, ZC3H14, ZC3H15, ZC3H18, ZC3H3, ZC3HAV1L, ZC3HC1, ZCCHC17, ZCCHC24, ZCCHC3, ZCCHC7, ZCCHC8, ZCCHC9, ZCRB1, ZFC3H1, ZGPAT, ZMAT2, ZMAT3, ZMAT5, ZNF579, ZNF598, ZNF622, ZNF638, ZNF768, ZNFX1, ZNHIT6, ZRANB2

Column: 12876_2021_1843_MOESM2_ESM.xls-Table_S1-representative_family_member
Genes (316): A1CF, AAMP, AARS1, AARSD1, ABCF1, ACO1, ADAD1, AEN, AFF1, AGFG1, AGO1, AICDA, AKAP13, AKAP8, ALKBH8, ANG, ANGEL1, ANKHD1, APEX1, ARPP21, ASCC3, ASH1L, ATG16L1, ATXN1, ATXN2, AUH, AZGP1, BAZ2A, BCLAF1, BTRC, BUB3, BZW1, C2orf15, C6orf52, CALR, CAPRIN1, CARHSP1, CARS1, CAVIN4, CCAR1, CCNC, CDC40, CDK10, CDK5RAP1, CELF1, CIRBP, CLK1, CNBP, CNOT7, CPEB1, CPSF3, CPSF4, CPSF6, CRYZ, CSTF1, CSTF2, CTIF, CWF19L1, DAZ1, DAZAP1, DCP1A, DDB1, DDX17, DDX19A, DDX20, DDX21, DDX23, DDX28, DDX3X, DDX60, DHX15, DHX36, DHX38, DIMT1, DIS3, DNAH1, DNAJC12, DNAL4, DNMT3A, DUSP11, DZIP1, EEF1A1, EEF1B2, EEF2, EEFSEC, EIF1, EIF1AX, EIF2AK1, EIF2S3, EIF3C, EIF3I, EIF4A1, EIF4B, EIF4E, EIF4G1, EIF5A, ELAVL1, ENDOG, ENOX1, ERI1, ERN1, EWSR1, EXOSC4, EXOSC7, EZH1, FAM120A, FARS2, FASTK, FBL, FBXO17, FMR1, FRG1, FUBP1, G3BP1, GAPDH, GCFC2, GNL1, GNL3, GPATCH8, GSPT1, GTPBP1, GTPBP10, HABP4, HARS1, HDGF, HELZ2, HEXIM1, HNRNPA0, HNRNPC, HNRNPF, HNRNPK, HNRNPL, HNRNPM, HNRNPU, HSPBAP1, IFIT1, IGF2BP1, ILF2, INTS6L, IPO13, IPO5, IPO7, JAKMIP1, KAT5, KHDC1, KHDRBS1, KTN1, LARP1, LARP4, LARP7, LCMT1, LIN28A, LONP1, LRRFIP1, LSM14A, LSM6, LUC7L, MAGOH, MAZ, MBNL1, METAP2, METTL25, METTL2A, MEX3A, MKRN1, MOV10, MPST, MTPAP, MTRF1, NANOS1, NCBP2, NFX1, NONO, NOP2, NOVA1, NPM1, NR0B1, NSUN5, NUDT16, NXF1, NXT1, NYNRIN, OAS1, PABPC1, PABPN1, PAIP2, PAPOLA, PARN, PARP1, PARP11, PARP4, PATL1, PEBP1, PEG10, PIWIL1, PNRC1, POLR1B, POLR2A, POLR2J, PPARGC1A, PPIA, PPIB, PPP1R10, PRDX1, PRKRA, PRPF19, PRPF40A, PSMA1, PTGES3, PUM1, PURA, PUS7, QTRT1, R3HCC1, RANBP17, RANBP2, RARS1, RAVER1, RBFOX1, RBM10, RBM11, RBM14, RBM15, RBM23, RBM24, RBM26, RBMS1, RBMX, RBPMS, RC3H1, RCL1, RIGI, RIOK1, RNASE11, RNF113A, RNF17, RPL10, RPL22, RPL26, RPL3, RPL36A, RPL39, RPL7, RPP25, RPS17, RPS27, RPS4X, RPSA, RPUSD3, RRP1, SAFB, SAMD4A, SCAF4, SECISBP2, SETD1A, SIDT1, SMAD1, SMN1, SNRNP35, SNRPA, SNRPB, SPATS2, SREK1, SRPK1, SRRM2, SRSF1, SRSF10, STAU1, SUGP1, TAF9, TARS1, TCERG1, TDRD15, TENT2, TENT4B, TENT5A, TEX13A, THUMPD2, TIA1, TLR3, TNPO1, TNRC6A, TOP1, TOP3A, TRA2A, TRIM21, TRIM25, TRIM45, TRMT10B, TRMT2A, TRUB1, TSLIG3A, TXNL4A, TYW1, U2AF1, U2AF2, UBA1, UBA52, UBAP2, UNK, UPF3A, UTP14A, VARS1, WDR12, YBX1, YTHDF1, ZC3H12A, ZC3H4, ZC3H7A, ZCCHC14, ZFP36, ZFP62, ZFR, ZMAT1, ZNF239, ZNF385A

Column: 12876_2021_1843_MOESM2_ESM.xls-Table_S2-gene
Genes (329): A1CF, AARS2, AARSD1, ACO1, ADAD2, ADAT2, AFF1, AFF2, AFF4, AGO2, AGO3, AKAP8L, ALYREF, ANG, APOBEC2, ATXN2L, AZGP1, BARD1, BAZ2B, BOP1, BRCA1, BZW1, BZW2, CASC3, CDC40, CDK9, CELF3, CLASRP, CLK2, CMSS1, CMTR2, CNBP, CNOT6, CNOT6L, CNOT7, CPEB2, CPEB3, CPEB4, CPSF1, CPSF4, CSDC2, CSTF2, CTU1, DAP3, DARS2, DAZ3, DCAF13, DDX19B, DDX21, DDX39A, DDX39B, DDX3X, DDX41, DDX49, DDX53, DDX60, DDX60L, DHX34, DHX37, DHX57, DHX58, DICER1, DNMT1, DNMT3B, DQX1, DROSHA, DXO, EDC3, EEF1A2, EEF1E1, EIF2AK4, EIF2D, EIF3CL, EIF4E3, EIF5, EIF5A, EIF5A2, ELAVL2, ELAVL3, ENDOG, ENOX1, EPRS1, ESRP2, EXO1, EXOG, EXOSC4, EXOSC6, EZH2, FASTK, FBL, FUS, G3BP2, GPATCH1, GPATCH4, GSPT2, GTPBP2, GTPBP3, HEATR1, IARS1, IFIH1, IFIT1, IFIT2, IFIT3, IFIT5, IGF2BP1, IGF2BP2, IGF2BP3, IGHMBP2, ILF2, ILF3, IMP3, INTS10, INTS3, INTS6, INTS7, INTS8, IPO9, KHDC1, L1TD1, LARP1, LARP1B, LARP4, LARS1, LIN28B, LRRFIP1, LSM11, LSM2, LSM4, MAEL, MAZ, MBNL2, METTL14, METTL3, MEX3A, MEX3B, MKRN3, MRM1, MRPL13, MRPL24, MRPL32, MRPL34, MRPL37, MRPL39, MRPL46, MRPL53, MRPL54, MRPS12, MRPS2, MRPS21, MRPS23, MSI1, MSI2, MTG1, NAF1, NANOS1, NANOS3, NELFE, NHP2, NMD3, NOL12, NOL3, NOP14, NOP56, NPM1, NPM2, NPM3, NR0B1, NSUN5, NSUN6, NUP42, NXF3, OAS1, OAS2, OASL, PABPC1, PABPC1L, PABPC1L2B, PABPC3, PABPC4L, PABPN1L, PAIP2B, PARP1, PATL1, PCBP4, POLR1E, POLR1G, POLR2J3, POLR2K, POP1, PPARGC1A, PPIL4, PRIM1, PRKDC, PRPF3, PRPF39, PRR3, PTCD1, PTRH1, PUF60, PUS1, PUS10, PUS3, PUS7, PUSL1, QKI, R3HCC1, R3HDM1, RALY, RANBP6, RBM12B, RBM20, RBM24, RBM3, RBM44, RBM47, RBM7, RBMS1, RBMS3, RBMXL1, RCL1, RDM1, REPIN1, RIGI, RNASE3, RNASE4, RNASE9, RNASEH2A, RNF17, RNPC3, RPL10L, RPL22L1, RPL26, RPL36A, RPL39L, RPL8, RPP14, RPP21, RPP40, RPS21, RPSA, RPUSD1, RRP12, RRP15, RRP9, RRS1, RUVBL1, SAMD4A, SAMD4B, SECISBP2L, SEPSECS, SETD7, SETX, SF3A2, SF3B4, SFSWAP, SMAD1, SMAD6, SMAD7, SMG5, SMG9, SNIP1, SNRNP70, SNRPA, SNRPA1, SNRPB, SNRPC, SNRPD1, SNRPD2, SNRPE, SPATS2, SRRM3, SRSF12, SRSF5, SRSF8, SUB1, SUGP2, TARBP1, TCERG1, TCOF1, TDRD1, TDRD12, TDRD15, TDRKH, TERT, TEX13A, THOC5, TIPARP, TLR3, TLR8, TOP3B, TPR, TRIM25, TRIM71, TRMT1, TRMT11, TRMT6, TRMT61A, TRMU, TRUB2, TSEN15, TSEN54, TST, TTF2, UBAP2, UBAP2L, UNK, UNKL, UPF3B, UTP14A, UTP14C, UTP3, VARS1, WDR4, WDR46, WDR83, XPO5, XRN1, ZC3H12A, ZC3H12C, ZC3H13, ZC3H3, ZCCHC14, ZCCHC2, ZCCHC24, ZFP36, ZFP36L1, ZFP36L2, ZNF473, ZNF579
